Paper: PMC5053748
Gene lists read by software from the paper's tables and supplementary files (Rummagene). Names were converted to human gene symbols, whatever the organism studied; row order is not kept.

Column: oncotarget-07-28592-s002.xlsx-Sheet1-Genes_induced_by_ΔNp63α_in_MCFDCIS_and_HCC1806_cells
Caption: expression of 124 genes in both the MCFDCIS and HCC1806 cells (Figure 1C and **Supplementary Table S1**)
Genes (114): ABCC4 ABCF2 ACVR1B AIF1L AK2 ALDH3A1 ALG10B ANTXR1 ANXA8L1 AP1S2 AP3M2 APOBEC3G ARHGAP22 ATM ATXN2L AXL BBS7 BCL11A BDKRB1 BRCA1 CA12 CAPRIN2 CASP1 CCN2 CD44 CDC25A CDH2 CKAP4 CLCA2 COL12A1 CPNE8 CRLF3 CYP27B1 DAB2 DLK2 DLL1 DOLPP1 DPH5 DST DYNC2H1 EFHD2 ENOX2 ENTREP3 EXTL2 FAM117B FAN1 FAT2 FKBP4 FZD6 GNG11 GPX8 HEMK2 HSPBAP1 IKBIP IL12A IPO11 IQCK IRAK1 IRF6 KCTD12 KHDC1 KLHL42 MAMDC2 MT1G MTFR1 NEDD9 NEK1 NETO2 NFASC NFIX NKX3-1 NOL8 NOTCH1 PACC1 PALMD PARD6G PARVA PHF20 PLD6 PLXNA2 PM20D2 PMP22 PODXL POLR3G PPFIBP1 PPM1B PPP4R4 PROCR PSTPIP2 RAB1A RAB2B RBBP9 RFC3 RHOQ RTTN SIM2 SLC47A1 SMYD2 SNAI2 SNCA SNX6 SOCS2 SP100 SS18 TBC1D31 TCTN1 TEAD4 TMX3 TMX4 TWIST2 UBE2D2 VHL VSNL1 ZDHHC17

Column: oncotarget-07-28592-s003.xlsx-Sheet1-Genes_suppressed_by_ΔNp63α_in_MCFDCIS_and_HCC1806_cells
Caption: as indicated by the elevated expression of 128 genes in response to ΔNp63α depletion (**Supplementary Table S2**)
Genes (127): A2ML1 ABCA1 AKR1B10 AMMECR1 ANKRD35 AP4M1 APH1B ARHGDIG B3GNT3 BAG1 BNIPL BSPRY C2CD4B CAMSAP3 CD68 CDH23 CEACAM1 CEACAM5 CEACAM6 CGN CLIC3 CNFN COL6A2 CPEB3 CRB3 CSF1R CST6 DEFB1 DNASE1 DNER DSC2 ECM1 ELF3 ENO2 ENPP5 EPB41L5 EPS8L1 ERBB3 ERP27 FBXL16 FRMD3 FUT3 GALK1 GCNT3 GDPD3 GGT6 GOLT1A GSDMC HERC3 HMOX1 HSD3B7 IL1RN IL36RN KDELR3 KIAA0513 KLF3 KLF4 KPNA7 KRT80 LIPH LLGL2 LYPD3 MAVS MB METRNL MPRIP MUC1 MVP MYH14 MYL5 NAT1 NCCRP1 NECTIN4 NHLRC3 OCEL1 OPN3 OSBP2 PADI4 PAG1 PDGFB PDK3 PIK3C2B PKIB POLD4 PPM1H PRDM1 PRR15L PSCA PSD4 PSG3 RAB15 RBPMS RHOF RHOV RHPN2 RIMKLA RNASE4 RTN2 S100A4 SDCBP2 SERPINB1 SIGIRR SIPA1 SMOC2 STRADB STX19 SULT1A2 SULT1A3 SULT1A4 SULT2B1 SUSD1 SYTL4 TADA2A TAOK2 TCIRG1 TCN1 TENT5B TGM5 TJP3 TMEM45B TMPRSS4 TSC22D2 VGLL1 VLDLR WFDC3 YPEL3 ZNF750

Column: oncotarget-07-28592-s006.xlsx-Sheet1-Gene
Caption: as ΔNp63α activated genes that promote migration [17], had z-scores >2 (Figure 2B and **Supplementary Table S5**)
Genes (38): ALDH3A1 ARHGAP22 AXL BDKRB1 CA12 CASP1 CD44 CDH2 CKAP4 CLCA2 COL12A1 CPNE8 DLK2 DST DYNC2H1 EXTL2 FAT2 FKBP4 FZD6 IRF6 KCTD12 MAMDC2 NEK1 NFIX PALMD PHF20 PLXNA2 POLR3G PPP4R4 PROCR RAB1A RTTN SMYD2 SNAI2 SNCA TP63 VSNL1 ZDHHC17

Column: oncotarget-07-28592-s008.xlsx-Sheet1-Gene
Caption: dilute potential off-target effects. The details of the sequences the siRNAs used are in **Supplementary Table S7**
Genes (37): ALDH3A1 ARHGAP22 AXL BDKRB1 CA12 CASP1 CD44 CDH2 CKAP4 CLCA2 COL12A1 CPNE8 DLK2 DST DYNC2H1 EXTL2 FAT2 FKBP4 FZD6 IRF6 KCTD12 MAMDC2 NEK1 NFIX PALMD PHF20 PLXNA2 POLR3G PPP4R4 PROCR RAB1A RTTN SNAI2 SNCA TP63 VSNL1 ZDHHC17

Column: oncotarget-07-28592-s004.xlsx-Sheet1-ΔNp63α_activated_genes_with_associated_ΔNp63α_binding
Caption: kb of their TSS or associated enhancer regions. Also see Supplementary Tables S1 and **S3**
Genes (39): ALDH3A1 ARHGAP22 AXL BDKRB1 CA12 CASP1 CD44 CDH2 CKAP4 CLCA2 COL12A1 CPNE8 DLK2 DST DYNC2H1 EXTL2 FAT2 FKBP4 FZD6 IKBIP IRF6 KCTD12 MAMDC2 NEK1 NFIX PALMD PARD6G PHF20 PLXNA2 POLR3G PPP4R4 PROCR RAB1A RTTN SMYD2 SNAI2 SNCA VSNL1 ZDHHC17

Column: oncotarget-07-28592-s005.xlsx-Sheet1-Gene
Caption: MCFDCIS (Figure 2A) and HCC1806 cells (Supplementary Figure S2) and had associated ΔNp63α binding (**Supplementary Table S4**)
Genes (37): ALDH3A1 ARHGAP22 AXL BDKRB1 CA12 CASP1 CD44 CDH2 CKAP4 CLCA2 COL12A1 CPNE8 DLK2 DST DYNC2H1 EXTL2 FAT2 FKBP4 FZD6 IRF6 KCTD12 MAMDC2 NEK1 NFIX PALMD PHF20 PLXNA2 POLR3G PPP4R4 PROCR RAB1A RTTN SMYD2 SNAI2 SNCA VSNL1 ZDHHC17
